Paper: PMC11430594
Gene lists read by software from the paper's tables and supplementary files (Rummagene). Names were converted to human gene symbols, whatever the organism studied; row order is not kept.

Column: biomolecules-14-01171.nxml-Table_1-Gene
Genes (10): CLDN4, TJP1, CYP11A1, OCLN, CLDN11, CLDN2, CLDN1, GAPDH, CLDN15, CYP19A1
